Source: Rummagene, which extracts columns of genes from supplementary tables. Genes are given as human symbols even where the study used another organism, and not in the table's order.

Genes (6): CASP8, CDKN2A, FAT1, NOTCH1, PIK3CA, TP53
Column: cbm-13-1-87.nxml--Gene
Caption: **Table 1**  Common genetic mutationsTP53CDKN2APIK3CAFAT1NOTCH1CASP8

Paper: PMC4850131
